Paper: PMC12811881
Gene lists read by software from the paper's tables and supplementary files (Rummagene). Names were converted to human gene symbols, whatever the organism studied; row order is not kept.

Column: iovs-67-1-29.nxml-Table-Unnamed_0
Genes (6): COL1A1 GAPDH MMP2 MMP3 MMP9 TIMP1
